Paper: PMC5576989
Source: Rummagene, which extracts columns of genes from supplementary tables. Genes are given as human symbols even where the study used another organism, and not in the table's order.

Column: v1.xml-Table_1-BER_Prote_in
Genes (15): APEX1, APEX2, FEN1, MBD4, MPG, MUTYH, NEIL1, NEIL2, NEIL3, NTHL1, OGG1, PARP1, SMUG1, TDG, XRCC1
